Paper: PMC9672449
Source: Rummagene, which extracts columns of genes from supplementary tables. Genes are given as human symbols even where the study used another organism, and not in the table's order.

Column: main.nxml--Scaffold
Caption: demonstrated to drive LLPS through conformational plasticity, either directly or through their extensive disorder (**Table 2**)  Examples of scaffolds that undergo liquid–liquid phase separation in cellular signalingNEMOCIN85SLP-65LATCTTNBP2PSD-95SHANK3APCAxinTAZRIαp62NCK1
Genes (8): APC, BLNK, CTTNBP2, IKBKG, LAT, NCK1, SH3KBP1, SHANK3
